Paper: PMC12414811
Source: Rummagene, which extracts columns of genes from supplementary tables. Genes are given as human symbols even where the study used another organism, and not in the table's order.

Column: 41388_2025_3499_MOESM14_ESM.xlsx-Sheet_1-Unnamed_7
Genes (34): RANBP10, ABTB2, PLPP3, SNTB2, DSTYK, CDKN1A, KCNK1, BACH2, EGR2, FZD3, ARSB, BIN3, SYNPO2, PIGA, OSMR, NR4A3, SESN2, PTPN13, PEX26, SH3KBP1, PRKCE, JMY, CES2, TBC1D13, ZFYVE26, SLC16A3, ROBO1, INPP4B, RNF19B, ZNF276, RND1, DDX19A, ICAM1, FGD6

Column: 41388_2025_3499_MOESM15_ESM.xlsx-Sheet_1-Unnamed_7
Genes (21): CES2, CDKN1A, SLC16A3, OSMR, FZD3, ZNF274, ARSB, PLPP3, SESN2, PRKCE, EGR2, SH3KBP1, PEX26, PIGA, STAT5A, ICOSLG, DDX19A, PTPN13, ICAM1, SSX2IP, INPP4B
